Source: Rummagene, which extracts columns of genes from supplementary tables. Genes are given as human symbols even where the study used another organism, and not in the table's order.

Genes (10): MR1, TP53INP1, MSMO1, MDM2, LDLRAD4, STRIP2, SLFN5, FOXP1, WDHD1, KIF20B
Column: nihpp-2025.08.07.669137v1.nxml-Table_1-SYMBOL

Paper: PMC12360502
